Paper: PMC10018346
Gene lists read by software from the paper's tables and supplementary files (Rummagene). Names were converted to human gene symbols, whatever the organism studied; row order is not kept.

Column: gkad050.nxml--High_NME-associated_motifs_not_associated_with_low_MML
Caption: then asked what motifs are associated with allelic differences in methylation entropy. We found **1**  The FDR is calculated from the P-values of the binomial test (P-values, 95% CI and effect size are in data S3). The GO enrichment analysis for the ranked list of transcription factors whose motifs only have high NME is positive regulation of cell development (enrichment = 5.43, P = 4.72 × 10−5) and positive regulation of cell differentiation (enrichment = 3.32, P = 7.71 × 10−4). Using the same GO enrichment analysis for the ranked list of transcription factors whose motifs only have low MML, there is no significantly enriched term using a P-value cutoff of 0.001TFELK1SOX9TCF21(var.2)ZBTB7ALHX9MSGN1CEBPBCEBPEHMBOX1RXRBTCF7L1SP2TFAP4(var.2)RFX2OTX2GRHL2FOXF2ZNF410TWIST1KLF14CEBPG
Genes (28): ASCL1, ATF4, CEBPA, FERD3L, FOXB1, FOXD2, FOXG1, KLF10, KLF4, MAFF, MITF, MYF5, MYOG, PBX1, POU1F1, POU3F4, RORA, RORB, RORC, SOX10, SOX8, TBX4, TF, TGIF1, ZKSCAN5, ZNF148, ZNF263, ZNF682

Column: gkad050.nxml--Unnamed_2
Genes (21): ATF2, ESRRB, FOXK1, JUN, MSC, NHLH1, PBX2, PBX3, PKNOX1, PKNOX2, POU2F1, POU2F2, PRDM4, PRRX2, SOX14, SOX15, TEAD2, TEAD4, TF, TGIF2, ZNF317

Column: gkad050.nxml--Unnamed_4
Genes (27): ELF5, ERF, ETV5, FOXA2, FOXD1, FOXI1, FOXO3, FOXO6, GBX1, HNF4A, HNF4G, IRF1, JDP2, KLF11, KLF15, KLF2, KLF3, LEF1, NFATC4, SOX2, SP1, SP4, SP9, TCF7, TCF7L2, TF, ZBTB7B

Column: gkad050.nxml--Unnamed_6
Genes (20): CEBPB, CEBPE, CEBPG, ELK1, FOXF2, GRHL2, HMBOX1, KLF14, LHX9, MSGN1, OTX2, RFX2, RXRB, SOX9, SP2, TCF7L1, TF, TWIST1, ZBTB7A, ZNF410
